Paper: PMC7417608
Gene lists read by software from the paper's tables and supplementary files (Rummagene). Names were converted to human gene symbols, whatever the organism studied; row order is not kept.

Column: fped-08-00437.nxml--Gene_symbol
Caption: Eleven genes related to immune response and regulation of inflammatory pathways were identified (**Table 4**)  Key genes related to immune response with exposure to histological chorioamnionitis (p ≤ 0.0001)VGLL4; VGLL4AGR2AGAP1; AGAP1; AGAP1OTX2SCAMP5SLC11A1PPP4CMIER2ABCC8
Genes (7): ABCC8 AGR2 MIER2 OTX2 PPP4C SCAMP5 SLC11A1
